Source: Rummagene, which extracts columns of genes from supplementary tables. Genes are given as human symbols even where the study used another organism, and not in the table's order.

Genes (1214): A2ML1, AANAT, AARD, ABAT, ABCA1, ABCB8, ABCC6, ABCC8, ABHD2, ABHD3, ABHD6, ABL1, ACE, ACER1, ACHE, ACLY, ACSBG1, ACSM2A, ACTA1, ACTL6A, ACVR1, ADCY3, ADCY5, ADCY8, ADCYAP1R1, ADD1, ADD3, ADGRF5, ADH1A, ADIPOQ, ADM, ADORA2A, ADRA1A, ADRA2B, AFG3L2, AGAP3, AGT, AGTR2, AHI1, AHSP, AIP, AKAP12, AKAP13, AKAP8L, AKR1C1, AKT1, AKT2, ALAD, ALPL, ALX1, AMN, ANAPC11, ANGPTL4, ANO6, ANPEP, ANXA5, AOAH, AP1G1, AP1M1, APC, APCS, APLN, APLNR, APOA2, APOB, APOE, AR, ARB2A, ARF1, ARG1, ARG2, ARHGAP4, ARHGAP44, ARHGEF10, ARID4A, ARL2, ARPIN, ARRB2, ARX, ASIC2, ASNS, ASPM, ASS1, ATAD5, ATF2, ATG7, ATM, ATMIN, ATP11C, ATP13A2, ATP1A1, ATP1A2, ATP2B4, ATP5F1B, ATP5MGL, ATP6V0E2, ATP6V1C2, ATP6V1G2, ATP8B2, ATRX, AURKA, AVP, AXL, B3GNT4, B3GNT5, B4GALT5, B4GAT1, BAD, BARX2, BBS5, BCCIP, BCL10, BCL2, BDKRB1, BGN, BID, BIRC3, BMP2, BMP4, BMPR1A, BMPR1B, BMPR2, BORCS5, BPIFA2, BRAF, BRCA1, BRCA2, BRD2, BRINP1, BRMS1L, BRSK1, BTG2, BTLA, C1QA, C1QTNF2, C2CD2L, C5AR1, CABP4, CACNA1D, CACNB2, CACNB3, CACNG5, CACUL1, CALM3, CAMK2D, CAMKK2, CAND1, CAPN3, CAPN9, CAPZB, CARD16, CARMIL1, CARTPT, CASQ2, CAT, CAV1, CBLN1, CCK, CCL19, CCL25, CCL3, CCL4, CCN2, CCNB1, CCND3, CCNK, CCR3, CCSAP, CCT5, CD101, CD1D, CD226, CD300C, CD40, CD44, CD74, CD80, CD86, CDC42, CDC42EP1, CDC42SE2, CDH1, CDK1, CDK5RAP1, CDKL5, CELF4, CENPS, CEP55, CERS1, CFAP44, CFHR5, CFLAR, CGA, CGREF1, CHAC1, CHCHD4, CHD1, CHID1, CHMP1A, CHMP1B, CHMP2A, CHMP2B, CHMP4C, CHN1, CHRNA4, CHRNA6, CHRNA7, CHRNB3, CHST9, CIB1, CITED1, CKAP2, CLASP1, CLCF1, CLDN16, CLEC12B, CLIC5, CLIP1, CLPX, CLTA, CLU, CNIH3, CNKSR3, CNOT3, CNOT6L, CNPY4, CNST, CNTN1, CNTN4, COBL, COL2A1, COL4A1, COL4A3, COL6A1, COMMD7, COMP, COP1, COPB1, COX6A1, COX7A1, CPEB3, CPLX3, CPSF2, CRB2, CRMP1, CSF1, CSF1R, CSNK1E, CSNK2B, CSRNP3, CSRP3, CST11, CTCFL, CTDP1, CTH, CTNNA2, CTNNB1, CTSZ, CTTN, CTTNBP2NL, CUEDC2, CUL3, CUX1, CX3CL1, CXADR, CXCL9, CXCR3, CXCR4, CYBA, CYBB, CYLC1, CYLD, CYP1A2, CYP51A1, DAB2IP, DAG1, DAPK3, DAZ1, DBH, DCC, DCDC2, DCN, DCUN1D3, DDHD2, DDIT3, DDIT4L, DDX39B, DDX3X, DEDD2, DEFA1, DEFA3, DEFB128, DEPTOR, DERL3, DES, DGAT2L6, DGKI, DHX9, DIS3L2, DKK1, DKK2, DLG1, DLL1, DLST, DLX6, DMPK, DMRT2, DMTN, DNAH5, DNAJB2, DNAJC13, DNASE1, DNM2, DNMT3L, DNTT, DOCK1, DOCK2, DOCK4, DOCK5, DPEP1, DPH1, DRD2, DRD3, DRD4, DSCAML1, DUOX2, DUSP19, DUSP5, DUSP8, DVL1, DYNC1LI1, DYRK2, EBPL, ECM2, EDN1, EDNRB, EEF1A1, EFNA1, EFNB2, EGLN2, EGLN3, EIF2AK2, EIF2S3B, EIF3G, EIF4ENIF1, EIF5A2, EIF6, ELL3, ENG, ENHO, EP300, EPB41L5, EPHA2, EPHA4, EPHB2, EPO, EPS8L3, ERCC1, ERMAP, ESD, ETS1, EXOC3L1, EXOSC10, EXOSC8, EXT1, EXT2, EZH2, EZR, F12, F2R, F2RL1, F5, FAF1, FARP2, FAT1, FBXL5, FBXL7, FCGR2B, FCGR3A, FCN1, FDXR, FECH, FER, FERMT2, FERRY3, FFAR2, FFAR3, FGF13, FGF14, FGF19, FGFR1, FHL2, FKBP4, FLCN, FLNA, FMR1, FOSL2, FOXA1, FOXC1, FOXF1, FOXJ1, FOXP1, FOXP2, FSHB, FUT7, FUT9, FXN, FXYD1, FYN, FZD5, GABARAP, GABRA5, GADD45A, GADD45G, GALNT2, GALR1, GALR2, GAS6, GATA1, GATA2, GATA3, GATA4, GATA5, GBA1, GBF1, GCKR, GCLC, GCLM, GCN1, GDF7, GDNF, GHRL, GHSR, GIT1, GJC2, GLI2, GLIPR1, GNAQ, GNL2, GOLGA2, GOLGA4, GOLGB1, GOSR2, GPC3, GPD1, GPD1L, GPER1, GPLD1, GPR17, GPR174, GPR20, GPR37L1, GPR55, GPS2, GRAP, GRB2, GREB1L, GREM1, GRHL2, GRID2IP, GRIN2B, GRIN3A, GRM1, GSK3B, GSTM2, GSTT2, GTF2H2C_2, GTF2H3, GTF2H5, GUK1, H4C1, HACD2, HADHA, HAMP, HAND2, HAVCR2, HCK, HDAC1, HDAC2, HDAC4, HEMK2, HEXB, HEXIM2, HFE, HGF, HIC1, HIKESHI, HIP1R, HIPK2, HK2, HLA-DRB4, HLA-G, HMGB1, HMOX1, HNF4G, HNRNPA2B1, HNRNPU, HOXA5, HOXD3, HRAS, HSD17B12, HSD17B4, HSF1, HSP90AA1, HSP90AB1, HSPA1A, HSPA2, HSPA5, HSPB8, HSPD1, HTR2A, HTR2B, HTT, HYAL3, HYLS1, ICAM1, ICMT, ID3, ID4, IDH2, IDI1, IDUA, IFI6, IFNA2, IFNB1, IFNG, IFT122, IFT172, IFT54, IGF1R, IKBKB, IL12A, IL12RB1, IL13, IL17RB, IL18, IL1B, IL1RN, IL21, IL23R, IL33, IL33R, IL4I1, IL6R, ILDR2, ILK, IMMP1L, IMMP2L, INA, INHBA, INO80C, INPP5D, INS, INSYN1, INSYN2A, INTS2, IP6K2, IPO5, IQCB1, IRAK1, ITGA2, ITGA3, ITGA8, ITGB1, ITGB1BP1, ITGB5, ITPKB, IVL, JAK3, JARID2, JDP2, JMJD4, JPH2, JPH3, KANK1, KANK2, KARS1, KAT5, KCNB1, KCNF1, KCNJ11, KCNK2, KCNMB4, KCNV2, KDELR2, KDM3B, KDM6B, KDR, KIF13B, KIF14, KIF25, KIF5A, KIR2DL4, KIR3DL2, KIT, KLF1, KLHL15, KLK5, KPNA5, KRAS, KYNU, LAG3, LAPTM4B, LATS2, LDHC, LDLR, LDLRAP1, LEP, LGALS1, LGALS3, LGALS9, LHB, LHX1, LIF, LILRA2, LIMK1, LIPK, LPAR3, LPIN3, LRFN5, LRIG2, LRRC24, LRRC26, LRRK2, LRRTM3, LSM6, LTA, LTK, LYZL4, LZTS2, LZTS3, MACROH2A2, MAF, MAG, MAGEA2B, MAGEF1, MAGOHB, MAN1C1, MAOB, MAP1LC3C, MAP2, MAP2K4, MAP2K5, MAP3K2, MAPK14, MAPK15, MAPK3, MAPKAP1, MAPT, MARK2, MAT1A, MATN1, MAVS, MBD2, MBTPS1, MC4R, MCMDC2, MCTP2, MCU, MECP2, MED1, MEF2C, MEIOB, MEN1, MET, METTL21C, METTL3, MFGE8, MIA3, MIB1, MICU2, MICU3, MIEF2, MINK1, MIS18BP1, MMRN1, MNAT1, MNDA, MOGAT2, MPC1, MPO, MPST, MRPL17, MRPL19, MRPS14, MSN, MST1, MSTN, MT-ND5, MTOR, MTR, MUC15, MUCL1, MUL1, MVK, MX2, MYL2, MYOD1, MYOF, MYOM3, NAPA, NAV2, NCAPD2, NCK2, NCKAP1, NDRG4, NDUFA7, NDUFV3, NEDD1, NEDD4L, NEK11, NETO1, NF1, NFE2L2, NFKBID, NLGN3, NLGN4Y, NME2, NMI, NOG, NOP53, NOS1, NOTCH1, NOX1, NPHP4, NPNT, NPPA, NPPC, NPR3, NPY5R, NR1H2, NR1H4, NR4A3, NRCAM, NRP1, NSD1, NSMF, NTNG1, NTRK3, NTSR1, NUCKS1, NUDT11, NUDT16L1, NUMA1, NUP107, NUP160, NUP54, NUP85, NXN, OARD1, OASL, ODC1, OGT, OPHN1, OPRK1, OR13C8, OR2T4, OR4C16, OR51S1, OR7D2, OR8U1, OS9, OSBPL10, OSR1, OTUD4, OTX1, OVGP1, OVOL2, OXTR, P2RX7, P2RY1, PABPC1L, PAEP, PAK2, PALB2, PANX2, PAQR3, PARD3, PARP16, PAWR, PBK, PBX2, PCBP4, PCDHGA9, PCM1, PCSK1N, PCSK9, PDCD10, PDE1B, PDE3A, PDE4D, PDHA2, PDS5B, PDXP, PER3, PEX5, PF4, PFN2, PGAM4, PGAP3, PGC, PGLYRP2, PGLYRP3, PGP, PHB1, PHB2, PHF19, PHLDB2, PIDD1, PIGU, PIH1D1, PIK3AP1, PIK3C2B, PIK3CA, PIK3CB, PINX1, PIP5K1A, PIP5K1C, PKDCC, PKIB, PLA2G12B, PLA2G4F, PLA2G5, PLCB1, PLCB3, PLCE1, PLD2, PLEKHO1, PLG, PLRG1, PLXNB3, POLR2F, POLR2G, POLR3D, PON3, POR, POU4F3, PPARA, PPARD, PPM1E, PPP1R11, PPP1R13B, PPP1R14D, PPP1R3D, PPP2R5E, PPP3CA, PPP3CB, PPP3R1, PPT1, PRDM14, PRDX3, PRDX4, PRICKLE1, PRKAA1, PRKACG, PRKAG3, PRKCD, PRKCE, PRKCI, PRKD1, PRKN, PRL, PRMT1, PRMT2, PROX1, PSEN1, PSMA5, PSMB1, PSMB11, PSMB3, PSMB9, PSMC1, PSMC2, PSMC3, PSMC3IP, PSMC6, PSMD1, PSMD8, PSMD9, PSMG2, PTCH1, PTGS1, PTGS2, PTH, PTK2B, PTN, PTPRJ, PTTG1IP, PUDP, PUS7, RAB10, RAB12, RAB1A, RAB39A, RAB3B, RAB3GAP1, RAB7B, RAB8A, RANBP3L, RANGRF, RAP1A, RAPGEF1, RAPGEF4, RASL11B, RB1, RBBP4, RBCK1, RBM10, RBM3, RBMX, RBPJ, RCC1, RDH10, RDH13, REC8, RELA, REN, REST, RFTN2, RGR, RGS2, RHEX, RICTOR, RIGI, RINT1, RIPK3, RNF151, RNF157, RNF19B, RNF207, RNF24, RNF34, RNGTT, RORA, RORC, RP1L1, RPE65, RPL10, RPL19, RPL4, RPS13, RPS17, RPS27A, RPS29, RPS3, RPS6KB1, RRN3, RRS1, RTF2, RUNX1, RUVBL1, RWDD1, RXRA, S100A7, S100B, SASH3, SBDS, SBSPON, SCARB1, SCFD1, SCN10A, SCN2B, SCN3B, SCT, SEC22B, SEC61G, SELENON, SELENOS, SEMA4C, SERP1, SFRP2, SH2D2A, SHH, SHKBP1, SHLD2, SIGLEC11, SIRPA, SIRT1, SIRT2, SIRT4, SIX4, SKAP1, SKIC8, SKP2, SLAMF1, SLC12A1, SLC12A3, SLC17A8, SLC1A2, SLC1A5, SLC25A33, SLC26A3, SLC31A2, SLC34A1, SLC35B4, SLC35D1, SLC35E4, SLC38A2, SLC38A9, SLC39A1, SLC4A4, SLC5A1, SLC5A8, SLC6A3, SLC8A3, SLC9A1, SLC9B1, SLF1, SLITRK1, SLK, SLU7, SMAD1, SMAD2, SMC1A, SMG1, SMOC2, SMPD3, SMURF2, SNAI1, SNAPIN, SNCA, SNX12, SOCS2, SOCS7, SOD1, SOD2, SOX17, SOX2, SOX21, SOX5, SOX8, SOX9, SP3, SPAG4, SPINT2, SPN, SPR, SPTBN2, SREK1, SRGAP2, SRPRA, SRSF2, SSTR2, SSTR4, SSTR5, ST3GAL5, STAC, STAT1, STAT3, STIL, STMN4, STOX1, STPG1, STRA6, STRAP, STRN, SUCNR1, SULF1, SUN1, SUN2, SUSD2, SUV39H1, SWI5, SYK, SYMPK, SYNGR3, SYNJ2BP, SYT1, SYT10, SYT7, SYT9, TAF11, TAOK1, TBC1D10C, TBC1D20, TBC1D23, TBX1, TBX2, TCF7L2, TCFL5, TCIM, TCN1, TCTN1, TDRD9, TEAD3, TERF2, TERF2IP, TEX14, TEX19, TFB1M, TFE3, TFRC, TGFB1, TGFB2, TH, THBD, THBS1, THBS4, THOC2, TICAM1, TIGAR, TIRAP, TLR2, TLR4, TLR9, TM9SF1, TMC1, TMCC1, TMEM100, TMEM106B, TMEM131L, TMIGD2, TMOD1, TMOD3, TNF, TNFRSF14, TNFRSF1A, TNFRSF1B, TNFSF18, TNIP2, TNN, TNPO2, TNRC6A, TOM1L2, TOMM7, TONSL, TP73, TPGS1, TPH2, TPPP2, TRABD2A, TRAF6, TRAPPC12, TRARG1, TRDMT1, TRIAP1, TRIM11, TRIM32, TRIM56, TRIOBP, TRMU, TRPC6, TRPV1, TRPV2, TRPV6, TSC1, TSEN15, TSG101, TSSK2, TTK, TTPA, TTR, TUBB1, TUBGCP2, TWF1, TWIST1, TWNK, TWSG1, TXNL4A, TYRO3, UBE2D3, UBIAD1, UBN1, UBXN6, UCN, UGT2B7, UNC13B, UNC13D, UQCRFS1, USP17L2, USP22, USP43, USP50, VAMP3, VANGL2, VASH1, VILL, VIP, VNN1, VPS28, VPS35, VSIR, WASL, WDFY1, WDR18, WDR19, WDR5, WNK3, WNT10B, WNT11, WNT3A, WNT4, WNT5A, WT1, WWP2, XCL1, XPA, XPO5, XRCC1, XRN1, YWHAE, YY1, ZBTB1, ZBTB7B, ZC3H12A, ZC3HAV1, ZCCHC12, ZDHHC3, ZEB2, ZFPM1, ZMIZ1, ZNF385A, ZNF580, ZP3
Column: bt-30-1-98-supple2.xlsx-GO_BP-Unnamed_90

Genes (1218): ABCA12, ABCA2, ABCD1, ABHD13, ABHD2, ABITRAM, ABL1, ABR, ACACA, ACADVL, ACIN1, ACLY, ACSBG1, ACSL6, ACTL7B, ADAM15, ADAMTS18, ADAMTS7, ADCY1, ADCY5, ADCY8, ADCY9, ADGRL1, ADM, ADORA1, ADRA2A, ADRA2C, ADRB1, AGO3, AGR2, AGTPBP1, AGTR1, AGXT2, AHRR, AICDA, AKAP8L, AKIP1, AKR1B1, AKR1C1, AKR1C2, AKT2, ALAD, ALDH1A1, ALOX5AP, AMER3, AMFR, AMH, AMIGO2, AMPD1, ANAPC2, ANGPT1, ANK1, ANK2, ANK3, ANKRD16, ANKRD2, ANXA1, ANXA2, ANXA8L1, AOAH, AP2A1, AP2M1, AP3D1, APAF1, APC, APLN, APLNR, APOA1, APOD, APP, AQP1, ARF6, ARG1, ARHGAP33, ARHGAP44, ARHGEF15, ARID5B, ARL2BP, ARL6IP5, ARRB1, ARV1, ASCL4, ASF1B, ASH1L, ASPDH, ASS1, ASTL, ATG14, ATP10D, ATP1A2, ATP1A3, ATP5F1A, ATP5IF1, ATP6V0A1, ATP6V0A4, ATP6V0E1, ATP7A, ATP8B1, ATXN1, AURKC, AVPR1A, AXIN2, AXL, B3GNT5, BAAT, BAD, BAG5, BANF1, BARD1, BAX, BCL2, BCL3, BECN2, BEND6, BIN1, BIRC7, BLK, BMP4, BMP7, BMP8A, BMPR1A, BMPR2, BNIP3, BNIP3L, BOP1, BRD4, BRDT, BRK1, BRSK2, BSCL2, BTG2, C1QBP, C1QTNF1, C1QTNF12, C1QTNF2, C2CD4A, C5AR2, C7, C9orf72, CABP2, CABYR, CACNA1S, CACNB2, CACNG4, CADM3, CALCA, CALCR, CALM1, CAMK2A, CAMK2D, CAMK2G, CAPN1, CARTPT, CASP14, CASP8, CASQ1, CASQ2, CAT, CATSPER3, CAV1, CAVIN3, CBFB, CBR4, CCDC125, CCDC42, CCL19, CCL3L3, CCL5, CCNE1, CCNT1, CCR1, CCR5, CCR6, CCR7, CD14, CD163L1, CD177, CD1E, CD200R1, CD209, CD34, CD36, CD3E, CD4, CD40LG, CD44, CD47, CD86, CDC27, CDC34, CDC37, CDC42EP5, CDC6, CDK5RAP3, CEMIP, CENPE, CENPW, CEP120, CEP131, CEP135, CEP20, CEP43, CFAP53, CFHR4, CHCHD10, CHD2, CHMP1A, CHMP2B, CHMP4A, CHN2, CHODL, CHP1, CHRNA1, CHRNA7, CHRNB1, CHRNB4, CHST11, CHUK, CLASP1, CLASP2, CLEC5A, CLN3, CLN6, CLNS1A, CLTB, CNMD, CNOT7, CNPY3, CNTN2, COA8, COL11A1, COL1A1, COL3A1, COL4A2, COL4A4, COMMD1, COMT, COPS5, COPS8, COQ6, CORO1A, CORO1C, COX6A2, COX7A2, CP, CPEB3, CPSF2, CREBBP, CRTAM, CSF1, CSF1R, CSF3, CSN2, CSNK1A1L, CSNK2B, CTCF, CTNNA3, CTNNB1, CTSV, CUL1, CUX2, CXADR, CXCL12, CXCL6, CXCL8, CYBA, CYBB, CYFIP1, CYLC2, CYLD, CYP17A1, CYP1A1, CYP1B1, CYP26B1, CYP26C1, CYP2C8, CYP39A1, CYP3A4, CYP7A1, DAB2IP, DACT2, DAZ3, DAZL, DCT, DCTN1, DDIT3, DDIT4, DDOST, DDX39B, DDX3X, DDX6, DEFA4, DEFB1, DEFB130A, DGKQ, DGUOK, DHCR7, DHX15, DISP3, DKK1, DLG5, DLX1, DMD, DNAAF4, DNAH8, DNAJA1, DNAJB2, DNASE1L1, DNM3, DOCK1, DOCK2, DPH2, DPYSL3, DRC4, DRD1, DRD2, DRD5, DROSHA, DSCAM, DSP, DSTYK, DTYMK, DUOX1, DUOX2, DUOXA1, DUSP10, DUSP14, DUSP6, DUSP9, DVL1, DVL2, DYRK2, E2F2, E2F7, EARS2, EDN1, EDN3, EEF1A2, EEF2, EFNA1, EFNA5, EFNB3, EGF, EGFR, EGLN3, EHMT2, EIF3H, EIF4G1, EMB, EME1, EMX1, ENG, ENPP1, ENSA, EOMES, EP300, EPAS1, EPHA2, EPHA4, EPO, EPRS1, ERBB4, ERCC2, EREG, ERLEC1, ERLIN2, ERMAP, ERP29, ESR1, ESR2, ESRRB, ETFA, ETV5, EVPL, EXOSC10, EXOSC4, EXT2, EYA1, F2RL1, F3, F7, FABP4, FAM20A, FANCM, FASN, FASTKD2, FBXL13, FBXL14, FBXL15, FBXL4, FBXO43, FBXO5, FCN1, FCRL3, FER, FES, FEZ2, FFAR2, FGA, FGF1, FGF10, FGF12, FGF2, FGF21, FGFR2, FHL1, FKBP14, FKBP6, FMR1, FN1, FNIP1, FOXC1, FOXD1, FOXG1, FOXH1, FOXO4, FOXP3, FPR1, FRAS1, FRMD7, FRS2, FUZ, FXYD1, FYB2, FYN, FZD3, FZD5, GAB1, GABRA6, GADD45G, GALNT14, GALNT3, GALNT8, GATA2, GATA3, GCG, GCSAML, GDF3, GDF9, GDPD5, GFRA1, GGPS1, GHRL, GIPC1, GJB2, GJC2, GJD2, GKN1, GLDC, GLE1, GLG1, GLI1, GLI3, GLMN, GLP1R, GLUL, GNAS, GNB3, GOPC, GPAA1, GPAM, GPC3, GPD2, GPER1, GPR18, GPR27, GPR3, GPR65, GPS2, GPX1, GREM1, GRID2, GRIN3B, GRM4, GRN, GSN, GSTZ1, GSX2, GTF2H4, GTSE1, H2BC1, H4C16, H4C4, HACD3, HACL1, HADHB, HAMP, HAP1, HAPLN3, HCK, HCLS1, HDAC4, HDAC8, HECW2, HEG1, HELB, HES1, HES5, HGF, HGS, HHIP, HIBADH, HIC1, HIF1A, HIP1, HJURP, HKDC1, HLA-DRB5, HLX, HMBOX1, HMGA2, HMGB2, HMGB4, HMGN5, HMMR, HNF4A, HNRNPA1L2, HNRNPD, HOXB6, HOXD4, HPRT1, HRG, HSD17B8, HSF1, HSPA1A, HSPA1B, HSPA5, HSPB1, HSPE1, IBTK, ICAM1, ICOSLG, ID2, ID4, IDH3A, IFNA2, IFNA4, IFNG, IFT27, IFT52, IGF2, IHH, IL12B, IL15, IL1B, IL1RN, IL23A, IL33, IL36B, IL4R, IL6, IL6ST, INPP5K, INSR, INTS5, INVS, IPO7, IQCF1, IQGAP2, IREB2, IRF4, ISG15, ISL1, ITGA3, ITGA5, ITGA6, ITGAM, ITGAV, ITGB2, ITK, ITLN1, JAG1, JAG2, JMJD1C, JSRP1, JUN, JUP, KAT2A, KCNE1, KCNG1, KCNG3, KCNJ10, KCNJ11, KCNK3, KCNS3, KCNV2, KDM3A, KDR, KHDRBS1, KIF18A, KIF2A, KIF3A, KIF5C, KIFAP3, KIT, KLHL12, KLHL15, KLRK1, KMT2D, KMT2E, KNSTRN, KRAS, KRT1, KRT6A, KRT6C, KRT8, LAG3, LARGE2, LARP1, LBX1, LDLR, LEP, LGALS3, LGMN, LGR4, LHCGR, LHX1, LHX3, LIF, LIG3, LILRB3, LIMS2, LIPG, LIPN, LMOD2, LPAR4, LRP1, LRRC15, LRRK2, LSM10, LURAP1, LYN, LZTS2, MACF1, MACROD2, MACROH2A2, MAGOH, MAK, MALT1, MAP2K4, MAP2K6, MAP3K1, MAPK13, MAPK14, MAPK9, MAPRE2, MAPT, MARK4, MAS1, MAT2A, MATN1, MATN2, MAU2, MC1R, MCIDAS, MDK, MDM2, MED12, MED31, MEF2C, MEI1, MET, METRNL, METTL2B, MFHAS1, MFSD2A, MIER1, MIF, MIOS, MITF, MKS1, MLH1, MLYCD, MME, MMP9, MOGAT3, MPLKIP, MPV17, MRE11, MRGPRX2, MRM2, MRPL46, MRPS14, MRPS22, MRPS25, MRPS34, MSRA, MSTN, MSX2, MT-ND6, MTERF4, MTLN, MTM1, MTMR1, MTMR2, MTOR, MTPAP, MUS81, MUSK, MVB12A, MYDGF, MYF6, MYO1C, MYOC, MYOD1, MYOG, MYOM2, NAP1L2, NBL1, NCK1, NCR3, NCS1, NCSTN, NDE1, NDRG4, NDUFA8, NDUFS1, NEDD4L, NEK4, NFAT5, NFATC2, NFATC4, NFKB1, NIBAN2, NIPSNAP2, NKAIN2, NKX2-1, NKX3-1, NKX3-2, NLRC5, NLRP10, NLRP3, NME2, NME3, NME7, NMT2, NOS1, NOS3, NOTCH1, NOX4, NPC2, NPPA, NPPB, NPR2, NR2E1, NR2F6, NR4A3, NRN1L, NRP2, NRXN1, NSRP1, NTF3, NTRK2, NTRK3, NTSR1, NUDT15, NUDT16, NUF2, NUP107, NUP35, NUSAP1, NXT2, OGDH, OGT, OPN1MW2, OPRM1, OR13C3, OR2T11, OR4C11, OR4C16, OR51F2, OSBPL8, OTOP1, OXT, PAEP, PAF1, PAFAH1B1, PAK1, PAN3, PAOX, PAQR3, PARP1, PAWR, PAXIP1, PCDHGA7, PCNT, PDCD10, PDE8A, PDGFD, PDHB, PDPK1, PDZD8, PER2, PEX5L, PGLYRP3, PGLYRP4, PHACTR1, PHB1, PHIP, PHLDB2, PIDD1, PIGP, PIK3C2G, PIK3CA, PIK3CB, PIK3CD, PIK3R1, PIK3R4, PIK3R5, PIK3R6, PIM1, PIM2, PINK1, PIP5K1B, PITX1, PIWIL2, PKD1L2, PKN2, PKP2, PLA2G7, PLCB1, PLCG1, PLD1, PLEK, PLEKHG5, PLK3, PLPPR5, PLXNA1, PODN, POGLUT3, POLR2D, POLR2G, POLR3K, POU4F2, PP2D1, PPARA, PPARG, PPFIA1, PPHLN1, PPP1R16B, PPP1R1A, PPP1R2B, PPP1R2C, PPP1R9A, PPP3CA, PPP6R3, PPT1, PRAF2, PRDM1, PRKAA1, PRKAA2, PRKAG2, PRKCB, PRKCI, PRKG1, PRKN, PRMT1, PRMT2, PRNP, PRPF19, PRPS1L1, PRSS21, PSD4, PSMA6, PSMA8, PSMB10, PSMB11, PSMB2, PSMB4, PSMC2, PSMC3, PSMC4, PSMD1, PSMD10, PSMD2, PSMD9, PSME4, PSMG2, PTAFR, PTBP1, PTEN, PTF1A, PTGER4, PTGS2, PTH1R, PTK2, PTK7, PTPRC, PTPRR, PTPRS, PUM2, PYDC2, PYHIN1, RAB2A, RAB34, RAB35, RAB5A, RAD18, RANBP2, RAP1B, RARA, RASL10B, RBBP5, RBBP7, RBM4, RBP4, RBX1, RC3H2, REEP2, REG1A, REG3A, REG3G, RELN, RET, RFLNA, RFX4, RGCC, RGN, RGS7BP, RHO, RHOA, RHOB, RHOBTB3, RHOF, RILP, RIPK2, RNASE10, RNASEH1, RNF13, RNF14, RNF144B, RNF157, RNF185, ROCK1, ROCK2, ROR2, RORA, RPA4, RPL11, RPL13A, RPL21, RPL26, RPL5, RPS14, RPS18, RPS19, RPS3A, RRAGA, RRAGC, RRP8, RUNX2, RUNX3, RUVBL2, RXFP2, RXRA, RYR1, RYR2, S100A8, SALL4, SASH1, SATB1, SATB2, SCN3A, SCX, SDC1, SDC4, SDE2, SDHA, SEBOX, SEC24C, SEH1L, SELENON, SELENOS, SEMA3B, SEMA3D, SEMA4C, SEMA4D, SEMA5A, SEMA6D, SERINC2, SERINC5, SERPINA11, SERPINA3, SERPINA5, SERPINF1, SETSIP, SETX, SFPQ, SFTPD, SGSM1, SGTA, SH3GL1, SHC4, SHH, SHLD2, SIDT2, SIRT1, SIRT4, SIX1, SIX2, SKI, SKIC8, SLC12A2, SLC12A4, SLC17A7, SLC1A3, SLC1A5, SLC1A6, SLC25A12, SLC26A3, SLC30A1, SLC35B2, SLC35B4, SLC35D2, SLC36A2, SLC38A9, SLC44A4, SLC4A5, SLC5A2, SLC6A16, SLC9A1, SLIT3, SLX1A, SLX4, SMAD3, SMARCA4, SMARCD3, SMC1A, SMDT1, SMOC1, SMOX, SMURF1, SMYD3, SNCA, SNX27, SNX3, SNX5, SOAT2, SOCS2, SOCS3, SOCS5, SOCS7, SOD1, SORT1, SOSTDC1, SOX11, SOX9, SPACA1, SPAST, SPCS3, SPHK1, SPICE1, SPIRE2, SPO11, SPTBN1, SPTBN4, SQSTM1, SRC, SRD5A1, SRF, SRP9, SRRD, SRSF3, SSR1, SSTR1, ST8SIA3, STAC3, STAP1, STAT5A, STAT5B, STIMATE, STK39, STMN2, STMN3, STN1, STRADB, STRAP, STX1A, STX1B, STX3, STX8, STXBP3, SULF1, SUMO1, SUN1, SUN5, SWAP70, SWSAP1, SYAP1, SYMPK, SYNGR1, SYT15, SYT4, SYT6, SYT7, TAC1, TACR2, TAF9B, TAMALIN, TANC1, TAOK2, TBC1D23, TBCD, TBX1, TBX2, TBX21, TBX5, TCAP, TCF15, TCF3, TCFL5, TCN2, TEK, TERF2, TERT, TEX11, TFAP4, TFCP2L1, TGFB1, TGFB3, TIMELESS, TIMM29, TKFC, TMC2, TMED1, TMEM106B, TMEM109, TMEM150A, TMEM150C, TMEM161A, TMOD1, TNF, TNFSF13, TNKS2, TNNC2, TNP1, TNR, TNRC6C, TOMM7, TOR1B, TP53, TP53BP1, TPBG, TPP1, TRAF3IP2, TRAF6, TREM2, TRIB2, TRIM21, TRIM36, TRIP6, TSC1, TSC2, TSPYL2, TTK, TTL, TTLL1, TTLL5, TWIST1, TYR, TYW5, UBA52, UBASH3B, UBB, UBE2L3, UBE2S, UBQLN1, UCK1, UFL1, UFM1, UGCG, ULBP3, UNCX, UPB1, UQCC2, UQCRH, USP22, USP28, USP47, USP6NL, USP8, UTP11, VAMP3, VANGL2, VCPIP1, VIL1, VPS11, VPS16, VPS26A, WASHC2C, WDR1, WDR19, WDR35, WDR81, WEE2, WFDC13, WFIKKN2, WNT11, WNT2B, WNT3, WNT4, WNT7A, XCL1, XCL2, YAP1, YTHDC2, YWHAB, YWHAE, ZAP70, ZBTB16, ZBTB46, ZC3H12A, ZDHHC22, ZIC1, ZNF497, ZNF593, ZPBP2, ZPR1
Column: bt-30-1-98-supple2.xlsx-GO_BP-Unnamed_91

Genes (1195): ABCA1, ABCD1, ABL1, ACACA, ACACB, ACAD10, ACOD1, ACP4, ACSM2B, ACTA1, ACTL7A, ACTN2, ACVR1C, ACVRL1, ADAD1, ADAM17, ADAM9, ADAMTS18, ADAMTS7, ADCY1, ADCY6, ADCY8, ADH1B, ADH6, ADIPOR2, ADM, ADM2, ADNP, ADORA2A, ADRA2A, ADRA2B, ADRA2C, ADRB1, ADRB2, AFDN, AGO4, AGTPBP1, AHSG, AIF1, AIFM1, AIMP1, AKAP5, AKR1C2, AKR1C4, AKR7A2, AKR7A3, AKT1, ALB, ALDH2, ALG10B, ALK, ALOX12, ALOX15, ALX1, AMACR, AMBRA1, AMH, AMPD2, AMTN, ANAPC2, ANK2, ANKLE1, ANKRD1, ANKRD7, ANP32B, ANXA3, AP2S1, APBB1, APEX1, APOE, APOL1, AQP1, AQP5, AR, ARF6, ARFGEF1, ARHGAP35, ARHGAP6, ARHGEF10L, ARID1A, ARL13B, ARRB1, ASAH1, ASCL1, ASS1, ATAD5, ATF5, ATG12, ATP12A, ATP13A2, ATP1A2, ATP1B1, ATP2A2, ATP5F1B, ATP5F1C, ATP5PF, ATP6AP1, ATP6V1E2, AURKA, AVP, B2M, B3GAT3, B3GNT9, BAD, BAG1, BAG4, BAG6, BAIAP2L1, BAK1, BARD1, BAZ2A, BBS4, BCAN, BCHE, BCL6, BID, BLOC1S6, BLZF1, BMAL1, BMP10, BMP4, BMP5, BMP7, BMP8A, BMPR2, BNIP3L, BOK, BRD2, BRD4, BSCL2, BTBD17, BTG3, BTK, BTNL9, C1QBP, C1QTNF3, C3AR1, C5AR1, C6orf89, CA2, CACNA1D, CACTIN, CAD, CADM1, CALM1, CALM2, CAPG, CAPN3, CARD14, CASQ2, CASTOR1, CATSPER1, CAV1, CAV2, CAV3, CBFB, CBLC, CC2D2A, CCAR2, CCKBR, CCL19, CCL21, CCL7, CCN3, CCND1, CCNF, CCNK, CCR2, CCR3, CCR7, CD200R1, CD209, CD2AP, CD4, CD59, CD74, CDC14C, CDC42, CDC42EP1, CDC50B, CDK10, CDK16, CDK5R1, CDK5RAP2, CDK5RAP3, CEACAM3, CEBPB, CELF4, CENPK, CENPN, CEP120, CEP192, CEP43, CEP57, CES3, CETN1, CFDP1, CFLAR, CGAS, CHD3, CHL1, CHMP1A, CHMP4A, CHORDC1, CHP1, CHRNB2, CHUK, CIDEA, CIP2A, CISH, CLASP1, CLCA1, CLDN1, CLEC12B, CLEC9A, CLMN, CLN3, CLTC, CLYBL, CMTM3, CNR1, CNTNAP2, COL12A1, COL1A1, COL1A2, COL4A3, COL5A1, COPS5, COPS8, COQ4, CORO1C, COX14, COX6B1, COX7B2, CPEB1, CPLX3, CREB3L1, CRH, CRLF1, CRYGB, CRYZL2P-SEC16B, CSF1R, CSF2, CSN2, CSNK1A1, CSNK1D, CSNK2A2, CSNK2B, CSRNP2, CST3, CTBP2, CTC1, CTCF, CTCFL, CTHRC1, CTNNB1, CTR9, CTSH, CX3CR1, CXCL11, CXCL17, CXCR1, CYBA, CYLD, CYP19A1, CYP1B1, CYP2C9, CYP2W1, CYP4A11, CYP4F2, CYP7B1, DAB1, DAB2, DAB2IP, DAXX, DAZ2, DCLK3, DCTN5, DCUN1D3, DDC, DDRGK1, DDX1, DDX3X, DDX5, DDX6, DECR2, DEFA5, DEFB4A, DERL2, DHODH, DHX9, DIO3, DLG1, DLX1, DLX5, DMAP1, DMPK, DMTN, DNAAF1, DNAJA1, DNAJB1, DNASE1L2, DOCK8, DPYSL2, DRD1, DRD2, DRD5, DRG2, DROSHA, DSCAM, DTL, DTNBP1, DTYMK, DUOX1, DUS3L, DUSP14, DUSP7, DVL1, DVL3, DYNC1H1, DYRK1A, DYRK2, DYSF, E2F7, E2F8, ECE1, EDN3, EED, EEF2K, EGFR, EIF3I, ELL, ELP3, EMC10, EME2, EMILIN1, ENHO, EP300, EPB41L3, EPHA1, EPHA2, EPHA7, EPHB2, EPHX2, EPS15L1, EPS8, ERBB2, ERCC1, ERCC6, EREG, ERFE, ERLIN2, ERN2, ESR1, ESRRA, ESRRB, ETFB, ETS1, EXPH5, EXTL3, EYA2, EZH2, F2, F2R, F8, FABP1, FABP4, FABP5, FAM162A, FBH1, FBN1, FBP2, FBXL3, FBXO5, FCER1G, FCRL3, FER, FEZ1, FEZF1, FFAR4, FGB, FGF13, FGF14, FGF20, FGFR1, FGFRL1, FHIT, FHL1, FKBP1A, FLCN, FMN1, FMO1, FMR1, FOXB1, FOXE1, FOXF1, FOXJ1, FOXJ2, FOXO1, FRMD7, FRZB, FUT8, FUZ, FXYD1, FXYD3, FYB1, FYTTD1, FZD7, G6PD, GABARAPL2, GABRB1, GAD1, GADD45A, GALNT12, GAS6, GATA3, GATA4, GATB, GBGT1, GBP1, GBP5, GCG, GCGR, GDF5, GDI1, GDNF, GDPD1, GDPD5, GEM, GFI1, GFPT1, GFRA2, GFRAL, GGT6, GIP, GJA1, GLI2, GLI3, GLP1R, GLRA1, GLS, GMEB1, GNA11, GNAI2, GNAT1, GNB1, GOLGA2, GOT1, GPC3, GPER1, GPHB5, GPR15LG, GPR35, GPR37, GPR37L1, GPSM2, GPSM3, GRB2, GRHL1, GRHL2, GRIK5, GRK1, GRN, GSK3A, GSK3B, GSN, GSTP1, GTF2IRD2, GTPBP4, GZMA, H1-0, H2BC11, H4C15, H4C6, HACD3, HADH, HBA1, HBEGF, HCK, HDAC3, HERC2, HERPUD1, HES1, HES5, HES7, HHEX, HINT1, HIRA, HLA-DMB, HLA-DQB1, HLA-E, HMGB1, HMGCL, HMGCR, HMOX1, HNF4G, HOMER1, HOOK1, HOXA11, HOXD8, HPRT1, HRAS, HSP90AA1, HSP90AB1, HSP90B1, HSPA13, HSPA1A, HSPA1B, HSPA8, HTR2A, HTR2B, HTR3A, HTRA2, ICAM1, IDH3B, IDO1, IFITM1, IFNA2, IFNA5, IFNG, IFT122, IFT27, IFT54, IGBP1, IGF1, IGFBP1, IGFBP7, IGSF1, IKBKG, IKZF3, IL10, IL13, IL17D, IL17F, IL18, IL1B, IL1RAP, IL1RAPL1, IL37, IL6, ILDR2, ILK, INHBB, INTS14, IRF4, IRS1, IRS2, ISL1, ITGA1, ITGA2, ITGB1BP1, ITGB2, ITGB3, JADE2, JAK2, JAK3, JCAD, JPH3, JPH4, JSRP1, JUNB, KALRN, KANK3, KAT2B, KCNH1, KCNK2, KCNQ1, KCNU1, KDELR1, KDF1, KDR, KIF3C, KIF5B, KIFC3, KITLG, KLF1, KLF10, KLF15, KLHL10, KLHL3, KLK14, KLK7, KLRK1, KRT19, KRT20, KRT77, LAG3, LAMP1, LARP1, LATS1, LCK, LDHC, LEF1, LEO1, LEPROT, LGALS3, LGALS9, LGR5, LIG4, LILRA3, LILRB4, LIMA1, LIMK1, LMO1, LOC102724971, LOXL3, LPAR3, LRAT, LRP1, LRP4, LRP5, LRP8, LRRK2, LSM4, LTA, LYG2, LYPLA2, LZTS2, MAFA, MAJIN, MALT1, MAP1A, MAP1LC3A, MAP2, MAP2K7, MAP3K8, MAPK13, MAPK15, MAPK3, MAPK7, MAPK8IP1, MAPKAPK2, MAPRE1, MARK2, MARVELD2, MAS1, MATN2, MATN3, MAU2, MAVS, MBNL1, MBOAT2, MCCC2, MCOLN1, MCOLN2, MCRIP1, MDFIC, MDM2, ME1, MED1, MED12, MEF2C, MEFV, MEGF8, MELK, METTL4, MFNG, MLH1, MMAA, MMD2, MMS19, MOS, MRGPRX3, MRPL49, MRPS16, MRPS25, MT3, MTA2, MTAP, MTHFD2L, MTM1, MTMR3, MTOR, MTSS2, MVD, MYC, MYD88, MYH6, MYLK3, MYO1C, MYOD1, MYOG, NADK, NAGA, NAGS, NAXD, NCBP1, NCBP2, NCF2, NCKAP1L, NCMAP, NCR1, NDFIP1, NDUFA9, NEB, NELFCD, NEUROG3, NFE2L2, NFIB, NKX3-2, NKX6-1, NLGN2, NLGN3, NME4, NOCT, NOD2, NOG, NOP53, NOS1, NOVA1, NOX3, NPAS2, NPPC, NPTN, NR1D1, NR1H2, NR2E1, NR3C1, NR3C2, NR4A3, NRAP, NRCAM, NRG1, NRG3, NRGN, NRROS, NSD1, NTNG1, NTRK1, NTRK3, NUDT12, NUMA1, NUP214, NUP43, NUSAP1, ODF4, OR10J5, OR13C4, OR4C11, OR4S2, OR52R1, OR56B4, OSBP2, OSTN, OVOL2, P2RX2, P2RX4, P2RX7, P2RY12, PADI2, PAFAH1B1, PAK3, PALLD, PAN3, PARD3, PARP1, PAX2, PAX5, PAX8, PCBP4, PCDHB1, PCDHGA6, PCSK9, PCYT1A, PDCD10, PDCD5, PDE6B, PDGFC, PDGFRB, PDK1, PDXP, PEBP1, PELI1, PENK, PERP, PEX5, PGAM5, PGLYRP2, PGM2, PHB1, PHPT1, PICK1, PIGR, PIGS, PIGW, PIK3CA, PIK3CD, PIN1, PIP4K2B, PITPNM2, PKD2, PKNOX1, PLA2G2F, PLAAT3, PLCG2, PLCL1, PLD4, PLEKHG1, PLET1, PLK1, PLK2, PLK3, PLPP4, PLXNA2, PLXNA3, PLXNB3, PNKP, PNP, PNPLA4, POFUT2, POLD4, POLE3, POLR2D, POLR2H, PPARD, PPARGC1A, PPM1E, PPP1R10, PPP1R12A, PPP1R2, PPP2CA, PPP2R3C, PPP3CA, PPP3CB, PRAG1, PRDM12, PRDM16, PRELID2, PRKAA2, PRKAB1, PRKCB, PRKCD, PRKCG, PRKCQ, PRKD2, PRKN, PRLHR, PRMT1, PROX1, PRPF40A, PSEN1, PSMA1, PSMA7, PSMA8, PSMB11, PSMB3, PSMB5, PSMC1, PSMC3, PSMC4, PSMC5, PSMD10, PSMD11, PSMD2, PSMD3, PSMF1, PSRC1, PTAFR, PTCH1, PTEN, PTGS2, PTK2B, PTK7, PTPN11, PTPN2, PTPN20, PTPN3, PTPRC, PTPRJ, PTPRO, PTX3, PVALEF, PYCARD, RAB11B, RAB31, RAB35, RAB7A, RAB9B, RAD21, RANBP2, RAP1A, RARS2, RASIP1, RBFOX3, RBM27, RBM4, RBMY1A1, RBP4, RC3H1, RCAN1, RECQL5, RELN, REM1, RETN, RFLNA, RFTN1, RFTN2, RGCC, RGN, RGS14, RHOA, RHOB, RHOU, RILP, RIMS1, RINT1, RIPK2, RIPPLY2, RLIM, RNF17, RNF175, ROBO2, ROCK1, ROMO1, RORA, RORC, RPGRIP1, RPGRIP1L, RPL10L, RPL12, RPL22, RPL5, RPRD1B, RPS15, RPS19, RPS24, RPS4X, RRP7A, RSAD2, RSPO2, RTN4RL1, RUNX1, RYR2, S100A4, S100A9, S1PR2, SAP30, SATB2, SBDS, SCAP, SCCPDH, SCLT1, SCN1A, SCN4A, SCRT2, SCT, SDHB, SEC16A, SEC63, SELENOS, SEMA6D, SEMA7A, SENP2, SERPINA9, SERPINE1, SERPINF2, SESN3, SETD2, SF3A3, SFRP1, SGCB, SGK1, SGO1, SGPL1, SH3PXD2A, SH3RF2, SH3RF3, SHANK3, SHH, SHLD1, SHMT2, SIK1, SIK2, SIN3A, SIPA1L3, SIRT1, SIRT3, SIRT4, SIX1, SKI, SKIL, SLAMF6, SLC10A1, SLC12A3, SLC12A5, SLC13A1, SLC15A4, SLC1A4, SLC1A7, SLC25A21, SLC26A4, SLC30A2, SLC35G1, SLC38A3, SLC44A1, SLC51A, SLC5A3, SLC7A2, SLC8B1, SLC9A2, SLC9B2, SLCO6A1, SLITRK3, SLPI, SLU7, SMAD3, SMAD4, SMAD5, SMARCB1, SMC5, SMIM14, SMO, SMOC2, SMPD3, SMURF1, SNAP25, SNAP29, SNX17, SNX33, SOAT1, SOCS5, SOD1, SOST, SOX17, SOX9, SPA17, SPARC, SPAST, SPATA18, SPG11, SPHK1, SPIC, SPPL3, SPRED1, SPRR1A, SRGAP2, SRGN, SRP14, SRPK1, SRRM4, SRSF11, SRSF4, SSH1, SSTR1, SSTR2, STAC, STAG2, STAT1, STAT6, STIL, STK11, STK11IP, STK39, STOML2, STRA8, STRAP, STX4, STXBP1, STXBP2, SUCNR1, SUFU, SUZ12, SVIP, SYBU, SYNJ1, SYNM, SYNPO, SYT1, SYT10, SYT15, SYT17, SYT5, SYTL2, TAC3, TAC4, TACC1, TACR1, TAF9B, TAOK3, TBC1D20, TBC1D32, TBC1D5, TBC1D7, TBPL2, TBX1, TBX2, TBX21, TBXT, TCL1A, TDRP, TENT4A, TENT5C, TERF2IP, TERT, TET2, TEX19, TF, TFRC, TGFB1, TGFBR2, THBS1, TIAM1, TIGD5, TIMELESS, TIMM50, TIRAP, TJP1, TLE5, TLR9, TMED2, TMEFF2, TMEM102, TMEM108, TMEM129, TMEM161A, TMIGD2, TMPRSS6, TMSB4Y, TNF, TNIK, TNNC1, TNR, TOB2, TOR1A, TPPP2, TRAF3IP2, TRAF4, TRAF6, TRAPPC2B, TRIM58, TRIM8, TRIOBP, TRIT1, TRPC5, TRPM4, TSPAN14, TTL, TUT4, TWIST1, TXK, TYMP, UBB, UBE2K, UBE2V2, UBR3, UCN, UFL1, UGT8, ULBP3, UQCC3, USP13, USP17L2, USP27X, USP47, UVRAG, VANGL2, VASN, VAX2, VEGFA, VGF, VPS11, VPS13C, VPS18, VPS37A, VPS4A, VPS4B, VRK1, VSIR, VTCN1, WASL, WDPCP, WDR81, WIPI1, WNT11, WNT3A, WNT4, WNT5A, WNT9A, WNT9B, WWP1, WWTR1, YBEY, YTHDC2, YWHAB, ZBTB14, ZBTB7B, ZC3H12A, ZEB1, ZEB2, ZFP36L1, ZFYVE19, ZNF296, ZNF746, ZNRD2, ZW10
Column: bt-30-1-98-supple2.xlsx-GO_BP-Unnamed_92

Paper: PMC8724844 (part 46 of 138)
